Gene lists read by software from the paper's tables and supplementary files (Rummagene). Names were converted to human gene symbols, whatever the organism studied; row order is not kept.

Genes (10): CDADC1, PTEN, SLC35E3, E2F3, UTP6, VGLL4, TPCN2, NACC2, CCND1, METRNL
Column: 12920_2017_Article_269.nxml--Gene; 12920_2017_269_MOESM1_ESM.docx-3-Gene
Caption: high levels of miRNA (Fig. 1 (a)). Survival analysis showed that L/L (N = 5**4**)  Summary of overall survival analysis resultsE2F3CCND1UTP6CDADC1SLC35E3METRNLTPCN2NACC2VGLL4PTEN

Genes (119): TES, SEC16A, STEAP2, C8orf33, ZNF555, NIPBL, SLC25A15, QSOX2, CCDC6, CACNA1C, STRADB, DCTN6, POLR3D, SLC7A1, RAB11FIP3, KCTD10, WRN, ZNRF2, DOCK7, SLC12A7, DYRK2, CLEC16A, SLC35E3, ZNF154, LRIG1, FHIT, SEMA7A, METTL6, ZBTB38, HNRNPD, MLH1, ERLIN2, BCL2L13, ECH1, TCF7L2, CDKAL1, DIP2C, ESPNL, ELAVL4, TRIM68, NEK9, AAK1, METRNL, ERBB2, PITX1, MAPKAPK2, PTEN, HIC2, VGLL4, UTP6, USP40, BCL11B, SACK1G, BCL2, IGF1R, RIN2, TXNL1, CDADC1, AKT2, BASP1, RNASEH2B, TNRC6A, ANP32E, TACR2, CACNB2, INTU, RIMS4, STARD3, SSBP4, HOXA3, TRIP10, ECHDC1, ITPKB, CAMKK2, LRPAP1, TBX3, MYO1C, CDK6, HS6ST1, RIMS3, NACC2, ZNF48, SHPK, MDM2, SNORC, FBXO46, LONRF2, TPCN2, MYPN, RASSF2, PRKN, BCL3, UNC5A, EHMT1, PFKP, PLXNA3, E2F3, GATA6, QRSL1, NCAN, NFIX, DPY19L1, MAP2K4, XIAP, APP, TMED8, AZIN1, ZNF669, CCND1, TLE3, RNF185, THBS2, NHLRC3, STX1B, KLF2, ATP1A2, DDHD1, RGS19, HOXB3
Column: 12920_2017_269_MOESM1_ESM.docx-0-Gene

Genes (45): E2F3, ZNF555, C8orf33, SLC12A7, TACR2, ITPKB, TMED8, ERBB2, ELAVL4, MAP2K4, CDKAL1, SEC16A, TPCN2, ECHDC1, CAMKK2, RIMS4, TXNL1, RGS19, TBX3, MYO1C, BCL3, LONRF2, DPY19L1, SHPK, USP40, ZNF48, HIC2, TRIM68, GATA6, DDHD1, BCL11B, RNF185, METTL6, RNASEH2B, NEK9, FANCF, AKT2, SLC35E3, NCAN, RAB11FIP3, SNORC, ERLIN2, NIPBL, HOXA3, CDADC1
Column: 12920_2017_269_MOESM1_ESM.docx-2-Gene

Paper: PMC5461531
